Paper: PMC13633157
Gene lists read by software from the paper's tables and supplementary files (Rummagene). Names were converted to human gene symbols, whatever the organism studied; row order is not kept.

Column: v1.xml-Table_2-Unnamed_0
Genes (5): C4A C6 C5 C3 C7
